Source: Rummagene, which extracts columns of genes from supplementary tables. Genes are given as human symbols even where the study used another organism, and not in the table's order.

Genes (11): DGAT2, SCD, HMGCR, APOA1, DGAT1, ACACA, LDLR, FABP1, FASN, NR1H4, PPARA
Column: 41467_2023_44364_MOESM4_ESM.xlsx-S4g-Unnamed_0
Caption: Source Data

Paper: PMC10762034
